Paper: PMC12744845 (part 2 of 2)
Gene lists read by software from the paper's tables and supplementary files (Rummagene). Names were converted to human gene symbols, whatever the organism studied; row order is not kept.

Column: mmc3.xlsx-GBM2_significant-Gene_ID
Genes (968): CA12, ENO2, TRAPPC11, AHRR, YPEL1, RARG, CPSF1, UBXN2B, DZIP1L, CRB2, NDRG4, LOXL2, BCL9L, LMTK3, CLASRP, PIEZO1, CUBN, ARL5B, CBR3, LAMA4, GALNT5, CDO1, LDLRAD3, PLCH1, TRAF1, OSTF1, MTTP, MGST1, MBD6, CCDC184, ID1, PCDH18, PTPRZ1, EXTL2, PLXNB2, TRIM65, FAM111B, CFI, FBLIM1, PSAT1, SORBS2, CD55, TRIM16, NSF, HSPG2, DHFR2, SLC2A12, COL21A1, NAGPA, KDM3A, CTDSP1, CEP112, SEPTIN3, IL11, SESN2, BTBD6, IL13RA2, WIPF1, SNAI1, TESC, CDH18, ACAD11, TNFSF12-TNFSF13, JAM2, TUBB2B, CLDN11, SYVN1, YJU2, FAM107A, BORCS7, PLAUR, TCTN1, VIPR1, EML2, CHST1, FKBP1B, DNAL1, FKBP3, CAPN15, FDPS, SLC7A5, NRXN3, ANPEP, TPPP, NUPR1, JMJD6, SLC35F5, PIK3R2, DAZAP1, RHOT2, RANGRF, TPM2, RRS1, C5orf22, PRR14, LUM, SERPINE1, CNIH2, LMLN, KIF5C, NRGN, TRMT6, CNR1, OGDHL, LOXL4, MTLN, TFAP4, PLA2G15, CPM, MMP14, MT1X, SLC27A3, CHST14, NQO1, UBR3, SGK1, PLXNA1, PNN, BNIP3, ZMAT5, KIF11, VDR, HOOK3, ANKS6, RPL18A, PCMTD2, HLA-DOA, HMGXB3, RPS6KB2, CFAP36, RHBDF1, PTK2B, CEBPB, LRP2, MLC1, ANKRD13D, MEGF8, FEZF1, GFAP, SRRT, MRPL14, GDF1, MMRN1, NCOR2, LSAMP, CORO6, ZNF385A, GNB4, HEXD, PREPL, POU3F2, DMPK, ADAMTS16, NUAK2, PLEKHA6, SCOC, NINJ1, GFUS, IL27RA, COL1A1, ABLIM1, MRPL52, PCOLCE, RRP12, MZT2A, PLPP3, JRKL, CNTN1, DACT3, FLRT3, PAM, IRX1, MAN1C1, MCOLN1, STK32A, IL13RA1, KIF4A, FLNA, CORO2B, ZFYVE19, B4GALT1, WDR74, MMGT1, TSKU, IFRD2, MLXIP, APBA1, PLP2, DPYSL3, PTBP2, G6PC3, MTERF1, UNC13B, ARHGAP24, DACH1, UQCC3, JUNB, DMAC2L, PKN3, CEP70, CELF2, CSRP2, MBOAT2, RIOX1, KCNJ10, CHN1, SOCS6, NECAP1, CACNB2, KMT5A, FASTK, LRCH4, SHMT2, ATP8B3, H2AC19, TAF13, ABCG1, UROD, RNPEPL1, MX1, LRRCC1, TBC1D4, KRT80, MATN2, VSNL1, CCDC85C, ZDBF2, FBN1, ACP6, SIAE, TLCD1, PPP2R2B, DNASE1L1, DYSF, PRKAB1, UQCRC1, SHMT1, CTXN1, NFIC, FN1, RBP1, DCAKD, PCDH9, CXCL14, TEAD4, ZMYM4, PARVA, COX20, H1-2, INF2, GASK1B, GALK1, VPS36, CYTL1, OXR1, UHMK1, NRG2, NCAM1, OSBP2, DNAH9, PLXNB3, PIAS3, HGSNAT, COL3A1, SLC2A3, TTBK1, ZNF160, LRP8, LRFN3, STK32B, CPNE4, PRMT2IP, ZBTB33, SACK1G, VWA5B1, MRPL11, SDSL, NYAP1, NAA35, VASN, CDH15, AK4, SLC1A5, SERTAD4, FHOD1, HEATR3, MAP2, PDK3, IL17RD, MYRF, AHCYL2, FITM2, SLC16A13, ASPNAT, RTEL1, PLS3, TICAM2, AHCY, FZD1, EFNB3, BTN3A3, ATL3, KIF5A, PBX1, NME4, APCDD1, ELOVL4, PIANP, FTL, WDR47, APLP1, LRATD1, IPPK, MRPL2, RND2, AGTPBP1, TRAF3IP2, SLC43A2, TSFM, CMTM3, SEMA6B, MRPS2, WDR62, CTU1, GUSB, CBARP, COL11A1, SNX18, SHTN1, GLB1L, SBNO2, PHGDH, RHBDL1, RGS17, CLMP, PLOD3, CRAMP1, GPM6B, MBNL2, GMFB, RRAS, CYP46A1, H4C8, PAQR3, CCP110, TMEM50B, FABP7, LYPD6, RREB1, SYTL2, TMEM185B, DIRAS2, TMEM59L, ALDH1A1, CACNG5, ACIN1, IER3, RBP4, FIBCD1, SEPTIN5, P2RY1, PCSK1N, PITPNM2, MLPH, KIRREL1, WDR26, TMOD1, CPNE1, THTPA, PPM1F, AGTRAP, RFFL, RASSF4, GPM6A, PSMB6, APPL2, FAIM2, LACTB2, H2BC21, ELMOD2, HOXC11, GNG2, ANKS1B, SLC5A6, ZNF853, WNT5B, TTYH1, OSR1, PCDH10, U2AF1L4, BTBD1, PPP1R21, TAX1BP1, BBS4, TPPP3, TAGLN2, NLGN4X, SMS, ATP9A, TRPM3, HRH1, ADORA2A, MMP15, AKAP11, ECE1, CERS1, H2BC5, TLN1, STX10, ELFN1, SMC2, MRPS15, PLXND1, SFMBT1, SLC4A7, ARAF, RFTN1, HS2ST1, SCN4B, RCE1, NRBP2, MRPL38, PPM1E, NECAP2, FTSJ1, TCF3, LONRF2, HS6ST1, GRIN2B, ABTB1, CANX, WDR18, DAPK1, TRAFD1, FAM20C, C1QL1, EPHB4, CMTM7, UNC5B, GGT1, DYNC1H1, NNMT, TMEM161A, H2BC11, KANK1, PPIF, ATP6V0E2, ECSIT, SCARB1, DAAM2, PHLDA2, GIGYF1, TKT, TMEM109, LIF, ARSA, SORT1, CTDSP2, PPP1R14C, NDUFA9, NECTIN4, FOXS1, RIOK3, USP33, ABCA1, TMEM8B, PNMA2, ACTA2, GLMP, BCL3, SLC20A1, EML1, UCN2, REXO1, TGFBI, NBN, GPR39, ABCC2, PDK1, RHOB, DDAH1, CD34, SPATS2L, EIF5A, CHST2, BTN3A1, PTCH2, RACGAP1, TMEM106B, HAUS5, OLFML2B, NDFIP1, AK1, GYPC, HPCAL1, CELF3, ZNF709, MORC3, FASN, UAP1L1, NOVA2, ACSS2, SH3BGRL, THAP4, MTM1, MIMS2, RPS10-NUDT3, ECM2, GPHRB, IGFBP5, GAB2, PPP1R3B, MTMR9, SPIN4, NAALADL2, PPP3CA, TMEM276, MAPK8IP3, SDK2, HMGA2, SLC8B1, RHOG, TNS3, VIT, ADAMTS14, RTL5, DRD2, NIPAL3, MYO19, UBE2W, FNBP1, NDUFB5, BICRA, HEY1, LSS, GAS2L1, PLPPR5, RIMBP3, C7orf25, LAMA5, PILRB, DMTN, NOL12, SLC35F1, CDH5, KCNJ2, ARSD, SHC4, SORL1, LIME1, TSEN54, LYNX1, H2AC6, SHROOM2, ATP6V1G2, HAP1, ROBO1, TMEM158, SMIM14, TNFRSF1B, SETD1A, TAF1C, MMP24OS, PROS1, BEX1, NDOR1, MOAP1, GPR162, ELAPOR2, TIMM50, YAP1, DDX39A, GNAZ, GPRC5B, WDR11, METTL1, NOL4L, ERAL1, HMG20B, SLC45A3, MSI2, TRIM24, SYT12, STOML3, MTURN, NAV1, NICN1, CERT1, MDFI, PLEC, CFAP96, STIM2, CACNG8, PADI4, TMEM130, RASSF2, EGFL8, ATIC, TOP3B, PLEKHO1, LONP1, DTNA, SAP25, CKB, PPP1R12C, ALS2CL, HTRA1, MAMDC4, ATF4, DHX40, UBR4, MROH6, RAB36, RELA, CAD, SPTBN4, MEGF9, FGD4, CREBL2, GABBR2, NPIPA6, EEFSEC, TMT1B, ISOC2, COPG2, NOB1, SNAPC3, PJA2, SPHK1, TMEM255A, TIMP4, ABT1, GNPTG, IMPACT, SPA17, NOTCH2NLR, SNAPC5, TRMU, SLC30A9, DCAF16, NCEH1, KCNE1, CACNG4, NLRX1, CTNND2, CXADR, SLC25A4, COL5A3, PLEKHS1, RGS2, SRD5A1, KCNG1, NPAS3, FAM167A, TLCD3A, GCN1, ACAD8, RFX3, COL6A2, STON1, ID3, DNAJC1, MYO16, PIK3R3, SH3BP2, SRF, EMILIN1, BAALC, NBEA, TMPRSS5, TXNDC12, TGM2, SLC38A12, ZCCHC24, RCAN1, LGALS9, CPA6, COL4A1, UFL1, COL13A1, TMEM11, ADGRB3, PCDHGB2, ZBTB17, ARNT2, ALDH1L2, ZNF347, LZTS1, BBS1, DUSP6, KGD4, ADORA1, ORAI1, GTPBP3, NAPRT, IL20RB, PIF1, SDK1, NPW, TYK2, CLUH, HDHD2, PTN, ANGPT1, FAM120C, AP1AR, AKAP6, CTSO, MAP2K6, PLAU, EPDR1, SCD5, UBXN4, CHST10, CNTNAP1, AKAP8L, ARL4D, PLD2, MTHFR, TTC3, PDPN, GCHFR, SLC16A3, LRRC4B, SLITRK5, C12orf76, VARS1, RFX1, WDR49, CA6, SYTL5, MT1E, DUS3L, NLK, FAR1, MAPK10, BAHCC1, POP7, ARHGEF2, UBXN1, ERMARD, COBL, L3HYPDH, CDK10, DCAF15, CHTF18, PELI1, PDLIM7, SRR, ELMOD1, MRPL4, IFT80, KCNN4, SNRNP70, RRM2B, IFNAR2-IL10RB, REEP6, RNASE4, TEAD3, OSGEP, EZR, LOC728392, NPR2, ITGA3, TGFB1I1, ZNF266, MED4, ACADS, GLYR1, RAD9A, KCTD9, ACADSB, TMOD3, TGFB1, MICALL2, IFT81, S100B, RAB39B, SERPINF1, MOXD1, RIPOR1, RUMY1, WASHC1, BYSL, BICD1, DZIP3, CEND1, H2BC4, TCTA, ZDHHC22, POLD1, ARHGAP12, PTGS1, ATP1B2, TSPAN5, ZNF10, PPARGC1A, RSPRY1, LAMP5, MAP9, SLC26A6, MRPS35, STX1A, SNED1, KLF13, IGF2R, SCG2, SERINC1, GAP43, DDX56, CACUL1, MYH9, TM9SF2, EIF4EBP1, MAP6, PNMA8C, EMC1, SQOR, NBEAL2, PSMB5, GPCPD1, CAPS, VGF, ACAT2, RB1, SPOCK1, CYRIA, ITGB8, TONSL, STK40, RPUSD1, CARD10, SEMA5B, GARRE1, GAS2L3, FAM161B, PDP1, MFAP2, STMN3, MT1F, SYT11, RRP36, CAMK2N2, ACBD7, ACSS1, IMPDH1, CYFIP2, BOLA2B, CNKSR3, COL1A2, MYC, TUBB3, TM7SF2, TFRC, COL7A1, SLC4A8, GALC, NIBAN1, P3H1, DAAM1, MVD, P3H3, ENC1, CRYAB, TBC1D5, MT3, CPT1B, ALCAM, UBL4A, TROAP, A2M, ENDOV, PCDHGA6, UGGT2, YPEL5, JMJD7-PLA2G4B, CISD3, KLHL4, SLF1, YWHAB, EEF1A2, MTMR10, JPH4, C1GALT1, HMOX1, H2AC18, NID1, PEX6, TRIB3, PPP1CB, FLOT1, CRB1, SYNGR2, THBS1, RIMBP3C, ABAT, RTN1, CPE, LTBP2, FZD3, GDPD3, STARD9, KIF1A, SPP1, KLHDC8A, TIMP3, BCHE, PML, COL6A1, ARL6IP1, TMTC4, TXNIP, ZNF235, AMH, ASRGL1, APC2, SLITRK1, CGNL1, CPEB2, GLDC, OARD1, EFHC1, ITGA5, TRIP6, ATAD3B, C3, BCAP29, MYORG, PDE4A, PHETA1, STEAP3, TMEM230, DNALI1, PEDS1-UBE2V1, DRAXIN, TMED1, DNAAF19, STC1, NSG1, GET1-SH3BGR, PCDHGA4, PLEKHB1, SLC25A30, ANKRD34B, CPSF4, CLMN, JPH2, MRNIP, CFH, GJD3, SRPX, POSTN, ACVR2A, PGD, MAMDC2, KLHL21, ACTG2, RIMBP3B, PLEKHA3, METRN, SULF2, PSD, ZFYVE16, PPAN, KLHL17, ADGRB2, PCDH11X, SARM1

Column: mmc4.xlsx-significant-Name
Genes (746): GPR37, NRP1, GPR75, TRIM44, SSH1, TANC1, TMEM45A, MYT1L, CDH19, PPFIA1, ATP8A1, CSNK1G1, DMXL1, KMT2A, FGD4, CBY2, OAS3, ZC3H13, CXADR, ASAP1, ARID1B, SFRP1, ZNF592, RSBN1L, SORT1, TEAD1, PDE4DIP, RNF150, DDX3X, LONRF3, MED14, SEMA5A, PSMB9, SCN3B, ZFR, CLVS2, SORL1, BST2, RYBP, RASA1, TAP2, SBF2, RTL6, NRG1, TET2, NIN, AKAP6, ARFGEF2, ARID2, SYT4, SNAPC3, ZC3H12C, FLRT3, DCAF1, ISG15, CCP110, AFF4, IQGAP1, ZNRF3, PDE12, EIF4G2, PRKG1, PCDHA8, CXCL6, SLAIN2, PRR14L, THBS2, PARP9, CASP1, MAN1A2, ITGB1, MORC3, SEZ6, ADAMTS16, GRPR, DR1, GNAL, NSF, OSBP, POLK, PTPRD, ZNF148, SLITRK1, ZBED4, CTNND1, PPP4R2, BRD10, PUM2, RDX, PIK3R3, TOB2, SPOPL, NBEAL1, GSK3B, EP300, FAM78A, CSRNP3, DNAJB1, LAMC1, RPS6KA3, KIAA0040, DYRK1A, PCDHA9, KIF5A, GABRB3, CDON, HSD11B1, TCF4, RBM15, RCOR1, KBTBD6, RAB39A, DIPK2A, DUSP7, PIK3C2A, PPM1E, CHSY1, ATP2B4, DCLK1, ZEB2, BSN, BACH2, SREK1, ROBO2, DSG2, KCNJ5, MMP19, RIMBP2, TET3, PLEKHA5, LEMD3, RNF11, ARHGAP29, SPAG9, CNOT6, USP46, ATP11A, SLC12A6, SS18L1, ARHGEF3, NFIB, SEPTIN11, SNPH, KIF2A, FER, SON, TEX15, APOL6, SCN3A, KCNK13, PROX1, HNRNPH2, NBPF10, KCNK2, CELSR3, FRRS1L, CNTNAP2, GPRIN3, CPD, GPR180, ASTN1, RC3H2, JMJD6, PIKFYVE, SP100, PEG3, ZNF37A, PHC3, KLF13, SIK2, AKAP11, NIPA1, PLXDC1, PCDH8, AMER1, FAM117B, IL6ST, EIF2AK2, CDK5R1, TMEM255A, ADAM12, MX2, GALNT10, SPIN4, TRPC4, FAM135B, NNT, ADGRF3, BCL9L, GABRA3, NEXMIF, VCAM1, DOCK4, PID1, FOSL2, NF1, SYNJ1, HIVEP2, CAMK2A, PLXNA4, TDRD7, NGF, PALLD, HYCC1, OSMR, CLIC4, CPEB4, SORBS1, FLRT2, MARF1, CFAP221, FBLN5, CAVIN2, DCT, RNF168, CLSTN2, PROK2, SEMA3C, NR2C2, ZFP91, FNDC3A, MMP16, KLF7, SLC25A36, SP4, SPAST, NPTXR, EPHA3, AHDC1, PKN2, ZNF644, THRB, NAB1, FNDC7, SECISBP2L, MARCHF10, STOX2, GAS2L3, ZFP1, KIF5B, NPTN, MAN2A1, CCDC117, HIPK1, ANKRD50, NUFIP2, ANKRD17, CDH18, TMOD2, ERAP1, ARHGAP21, THSD7A, GTF2I, SAMD12, KMT2E, CLASP2, USP49, HELZ2, ZNF711, HSPA4L, PBRM1, ADD3, GBP1, COL3A1, DOCK3, TNPO1, ATF7IP, PTCH1, MARCHF6, SESN3, IFI6, GNB4, B3GAT1, BLTP1, TAP1, P2RY1, SLC30A4, CDK12, XPR1, HSPA1A, HMX2, BRWD3, KAT6B, ICE1, MIDEAS, SMG1, SLC36A1, C21orf91, RAB3B, KHDC4, ATG2B, XKR4, ZNF518B, NUP153, IFI44L, ERCC4, EFCAB14, USP31, XAF1, ZNF827, CD5, ERMP1, DDX60, RNF38, PRRC1, VPS13A, ASH1L, KCTD12, SLC16A7, GOLGA6A, NXPE3, AHCTF1, ANKIB1, HIPK3, PNRC1, ZNF704, SLC4A8, KITLG, LONRF1, PDPK1, CHD6, CAV1, DFFA, ATP6V1C1, SLC35E2B, INCENP, ZNF106, FRAS1, HPD, ADAR, SOS1, GFOD1, HEPH, OASL, SLX4, BRWD1, SRGAP3, NR5A1, CHL1, TMF1, ZNF559-ZNF177, PCDH18, HOOK3, EML5, MTCL3, GCNT1, AMOTL1, ZIM2, APOL1, IFIT3, TTPA, ATP13A3, SVIL, MYEF2, KLHL14, PCDHGA2, WNT5A, ICAM1, DTNA, TSC22D2, GDF7, HSPA1B, CEP350, ARHGEF12, ZNF292, ATM, DNAJC6, MED13, NGFR, FRMPD4, RSBN1, MBNL1, AVPR1A, ZBTB10, PPFIA2, ATP2B2, KLHL20, ZCCHC14, HS3ST4, CEP170, DTX3L, MAP3K9, SOX5, PJA2, ONECUT1, EIF4E3, NR4A3, ITGA5, NRXN1, MAP3K21, P2RY11, RGP1, PRUNE2, OAS1, RIC1, SYN2, ST18, KLHL24, KDM7A, MTMR12, VCAN, HIPK2, PDE3B, CLINT1, RBFOX2, BDP1, HLA-C, ASB5, CYP19A1, NFAT5, PRDM2, TMEM132B, TNKS2, NR4A2, PPP2R2C, FAM120A, ZBTB20, MFHAS1, C5orf24, QSER1, C1S, PBX1, EFR3A, SCAF11, CBLL1, KCNA1, FNDC3B, NRIP3, MAGI3, ITCH, MFAP3L, GPR137C, ST8SIA2, KRTAP13-1, HEG1, NT5E, ZFHX4, TASOR, CREBBP, BIRC6, IL1R1, B4GALNT1, NLRP11, EPSTI1, CTTNBP2, TAFA2, KIAA0513, MAML3, EDEM3, MX1, TANK, PSD3, RIGI, FRS2, STAT1, KDM6A, EPAS1, SETBP1, KAT6A, TNRC6A, LRRTM2, FAM171B, LRTM2, ABCA1, C1R, MCC, G3BP2, KALRN, TTLL7, MYO5A, ZSWIM6, HDAC4, TNFRSF21, AFF1, MTCL1, MAGI1, C7orf57, N4BP2, FOXJ2, FOXS1, LRP6, LRRC55, PANK3, LRRC58, APC, CFAP97, KPNA1, PCF11, MARCHF4, KRT75, ARFGEF3, ASXL2, ZBTB21, IFI27, TRAPPC8, ZKSCAN8, TAOK1, CLOCK, TRIM33, AFDN, ANKRD30B, ATF2, PHF6, SYNJ2, KIF3C, CCSER1, BAZ2A, EAF1, LMTK2, CHST15, SMAD5, ITGB3, CRYBG3, WAPL, PDE1C, HTR1A, AHR, ZBTB44, ATXN1L, SEMA7A, WDR47, ADCY9, UNC79, GUCY1A1, ADCY1, KIF5C, TOGARAM1, USP32, TMEM106B, ZBTB40, ZNF236, PCNX1, TNR, TCF12, EPG5, ATRX, OSBPL11, OTUD4, GPR26, PHLPP2, DIP2B, AFAP1, KLHL28, CELSR2, MRTFB, LANCL1, FNTB, ARL5B, UBXN7, RNF39, SRRM4, PCDHA6, SETD5, EPB41L3, PCDHB11, MAP3K7, NOTCH2, CNR1, NLRC5, MLKL, PGM5, AMER3, PLPPR4, KCNH1, MDM2, YWHAG, ANLN, MAP1B, CNTN5, SCN2B, PPTC7, AMMECR1, MYO5B, ZNF852, MOXD1, SAMHD1, NCOA2, ZNF532, TMEM74, UBE2QL1, ATP11B, TTC3, ROBO1, HEATR4, VCL, HTR7, FNIP2, TSPAN19, REV3L, PUM1, KMT2C, DCC, SETD7, RSF1, KCNJ9, GALNT5, CRK, ZNF12, MED13L, BICRAL, GIT2, CYB5R5, SLC14A1, ERC1, PCDHA11, RAP2A, PCDHGA8, FLVCR1, PCDHA12, POGK, VPS41, MTCL2, SACS, LARP4, CEP68, TRIO, CHRNB4, CAPRIN1, DCBLD2, ZHX1, CDC42EP5, PRKCI, TNKS, PCDHGA9, IFI44, RBL2, CSF1, WDFY3, CRACD, RTP4, HIF1A, NEURL1B, GNPTAB, CDK13, CD164, ULK2, PAWR, CDK17, LNPEP, RPH3A, LCOR, E2F7, PDLIM5, TRIM22, KIF21B, SMURF2, MPDZ, KLRD1, LRCH3, BEND3, MEGF9, NKTR, IFNAR1, PRKAR1A, DENND5B, HLA-B, TRIM25, SACK1D, EPS8, RAPGEF6, DDX60L, PTPN11, ZDBF2, DICER1, C14orf132, IQSEC1, PRDM10, PCDH17, HOMER1, GPR149, PPM1J, ZBTB11, PSMB8, POMK, SLA, NETO2, PANX1, KIDINS220, PTPRG, CAMSAP2, IFITM1, TRERF1, PARP14, PHIP, DDI2, ARHGAP5, TASOR2, CD74, SPEN, USP34, GABRQ, CHI3L1, DDX21, KIF1B, MEX3B, ADAMTS18, ARL10, SP140L, TWSG1, MAP2, AMOT, POU3F2, VPS13C, TET1, DNER, OAS2, MYO9A, RNF213, KMT2D, ACTR2, SLC4A10, SLC23A2, CHORDC1, SLIT1, KCNQ3, SYNPO, HS6ST3, MGA, DYRK2, SAMD9, RAPGEF5, UBP1, SLC24A2, ARRDC4, UHRF2, PLCXD2, NUP155, CALD1, PPP1R12A, PCLO, CACNA1C, FN1, IRF9, HERC5, TRIM2, GTF3C4, WWTR1, NSD3, EPHA6, RFX7, HUNK, SLC5A3, SMCHD1, TP53INP1, BRPF3, WNK1

Column: mmc6.xlsx-Sheet1-JMJD6
Genes (11): PCDH18, COL3A1, CTNND1, RDX, ITGA5, FN1, CXADR, FOXS1, PAWR, CHL1, ICAM1

Column: mmc7.xlsx-Sheet1-Gene_name; mmc7.xlsx-Sheet1-Ensembl_ID
Genes (28): KMT2D, RNF168, AMOTL1, MED13L, CXADR, ADD3, NFIB, CTNND1, MBNL1, ERCC4, MTCL2, SESN3, SBF2, ICAM1, RSF1, ARHGEF12, RDX, NUP153, RAP2A, DICER1, TNR, CHL1, TCF12, SORL1, PAWR, AMOT, RCOR1, UHRF2
